Paper: PMC8102438
Source: Rummagene, which extracts columns of genes from supplementary tables. Genes are given as human symbols even where the study used another organism, and not in the table's order.

Column: 10067_2020_Article_5420.nxml--Target
Caption: conventional synthetic DMARD (csDMARD), such as methotrexate, hydroxychloroquine or sulfasalazine, should first be considered [**2**]  Approved biological and targeted synthetic disease-modifying anti-rheumatic drugs used for the treatment of various rheumatic conditionsTNFIL-17IL-6RIL-6T cell co-stimulationCD-20 (B cells)BLySIL-1JAK1/JAK3JAK1/JAK2JAK1
Genes (6): IL17A, IL1B, IL6, IL6R, JAK1, TNF
